Source: Rummagene, which extracts columns of genes from supplementary tables. Genes are given as human symbols even where the study used another organism, and not in the table's order.

Genes (28): LRP5 NOS3 AGTR1 TLR4 TGFB1 ACE AGT KDR HIF1A TBX5 CFH EPAS1 CXCL12 EPO GP1BA FZD4 BDNF CETP ADAM17 HMOX1 TIMP3 ANGPT2 SMPD1 IL1B IGF1R IL10 NDP IHH
Column: 41598_2025_95055_MOESM1_ESM.pdf-7-HGNC

Paper: PMC11965322
